Paper: PMC3352876
Source: Rummagene, which extracts columns of genes from supplementary tables. Genes are given as human symbols even where the study used another organism, and not in the table's order.

Column: pone.0037225.pdf-0-Symbol
Genes (7): THBS1 TPI1 SDCBP NPM1 SPON2 PRDX1 PGAM1
